Gene lists read by software from the paper's tables and supplementary files (Rummagene). Names were converted to human gene symbols, whatever the organism studied; row order is not kept.

Genes (13): AMN, BACH1, BANK1, CCL17, CCL20, FCRL3, HEXIM1, IL36R, ITGB6, MYO9B, PNLIPRP2, PRSS8, TNFAIP8
Column: main.nxml-Table_2-Protein

Genes (106): AMN, ANGPTL4, ANXA11, ARHGEF12, ATP5IF1, AXIN1, BACH1, BANK1, BCR, CCL28, CCL4, CCN2, CD200, CD200R1, CD22, CD276, CD40, CDSN, CEP164, CKAP4, CLEC4A, COLEC12, CRELD2, CTSC, CTSO, CXCL3, DAPP1, DBNL, DECR1, DFFA, DNAJA2, DPP10, EDAR, EGF, EIF4G1, ENAH, EPO, ERBB3, F2R, FCRL2, FCRL3, FGF2, FIS1, FKBP1B, FOXO1, FXYD5, GAL, GBP2, GOPC, GZMA, HEXIM1, HPCAL1, ICA1, IFNLR1, IKBKG, IL15RA, IL22RA1, IL36R, IL4R, IL6, IRAK1, IRAK4, ISM1, ITGB6, LAMA4, LAMP3, LAP3, LAT, LGALS9, MAP2K6, MERTK, METAP1D, MGLL, MGMT, MMP10, MPIG6B, MVK, MYO9B, NCR1, NFATC1, NUDC, PCDH1, PDLIM7, PLA2G4A, PLAUR, PPP1R9B, PRDX3, PRDX5, PREB, PRSS8, PSIP1, PTPN6, RAB37, ROBO1, SAMD9L, SELPLG, SHMT1, SIGLEC1, SMPDL3A, SPRY2, SRPK2, TANK, TGFB1, TPP1, TRIM5, VEGFA
Column: mmc6.xlsx-Table_S1-Unnamed_2

Genes (232): ADGRE2, AGRP, ALDH3A1, AMN, ANGPT1, AOC1, ARG1, ARHGEF12, ATP5IF1, AXIN1, BACH1, BANK1, BCL2, BCL2L11, BCR, C4B, CAMP, CARD9, CCL13, CCL17, CCL20, CCL21, CCL24, CCL28, CCL3, CCL4, CCL7, CCRL2, CD160, CD200, CD22, CD24, CD70, CD83, CD8A, CD8B, CEACAM6, CEACAM8, CEP164, CFD, CHIT1, CLEC4A, CLEC4C, CLEC7A, CLIP2, CSF3, CST7, CTRC, CTSG, CTSO, CXCL1, CXCL10, CXCL12, CXCL3, CXCL5, CXCL6, CXCL8, CXCL9, CXCR4, CXCR6, DAPP1, DECR1, DNPH1, DPP10, DPP4, EGF, EGLN1, EIF4G1, ELK1, ENPP7, EPCAM, F13A1, F2RL1, FABP1, FABP9, FCAR, FCRL2, FCRL3, FCRL6, FGF19, FIS1, FKBP1B, FOXO1, FOXP3, GAL, GALNT3, GOPC, GZMB, GZMH, GZMK, HGF, HLA-DQA1, HLA-DQB1, HPCAL1, ICAM1, ICAM4, IDO1, IFIT1, IFIT2, IFNG, IL10, IL11, IL12RB1, IL13, IL16, IL17A, IL17C, IL17F, IL17RB, IL18R1, IL1B, IL1RN, IL20RA, IL21R, IL22RA1, IL24, IL2RB, IL32, IL33, IL33R, IL36R, IL4R, IL6, IRAK4, ITGA2B, ITGB3, ITGB6, ITM2A, JAM3, KIR3DL1, KLRC2, KLRG1, KRT19, KYNU, LAMP3, LAP3, LAT, LCN2, LGALS4, LRRN1, LTF, MANF, METAP1D, MGLL, MGMT, MLN, MMP1, MMP10, MPIG6B, MS4A2, MVK, MX1, MYO9B, NBN, NCF2, NCLN, NCR1, NEFL, NELL2, NFATC1, NFATC3, NOD2, NRTN, NT5E, OAS3, OMD, OSM, PADI2, PAPPA, PARP1, PDCD1LG2, PDGFB, PDGFRB, PDLIM7, PIK3AP1, PKLR, PLA2G4A, PLAU, PNLIPRP2, PPP1R9B, PRDX3, PREB, PRSS8, PSIP1, PSMG3, PSPN, PTGDR2, PTH1R, PTPN6, RAB37, RAB6A, RABGAP1L, REG4, S100A12, S100B, SCGB3A2, SCGN, SERPINB2, SH2D1B, SHMT1, SIGLEC1, SIRPB1, SIT1, SKAP2, SLAMF7, SMPD3, SMPDL3A, SPINK4, SPRY2, SULT2A1, TANK, TARP, TBC1D5, TFF2, TGFA, TGFB2, THBD, THBS1, TIMP3, TLR3, TNFAIP8, TNFRSF11A, TNFRSF9, TNFSF11, TPSAB1, TPT1, TRIM21, TXK, VASH1, VEGFA, WFIKKN2, YTHDF3
Column: mmc6.xlsx-Table_S2-Unnamed_2

Genes (6): AMN, BANK1, IL36R, ITGB6, MYO9B, PRSS8
Column: mmc6.xlsx-Table_S3-Unnamed_1

Paper: PMC10873733
